Paper: PMC12902740
Gene lists read by software from the paper's tables and supplementary files (Rummagene). Names were converted to human gene symbols, whatever the organism studied; row order is not kept.

Column: etm-31-04-13080.nxml-Table_I-Gene
Genes (8): ATF4, ATF6, DDIT3, EIF2AK3, ERN1, PPP1R15A, TRAF6, XBP1

Column: Supplementary_Data2.xlsx-Table_S1_Target_genes-Table_SI_Possible_targets_of_myrrh_were_collected_from_TCMID_and_HIT_database; Supplementary_Data2.xlsx-Table_S7_Disgenet_Common-Table_SVII_Genes_related_with_endometriosis_in_DisGeNet_database
Genes (51): ABCB1, ABCC2, ANO1, AR, BAK1, BAX, BCHE, BCL2L1, BIK, BMF, BOK, CASP3, CASP7, CASP8, CASP9, CTSL, CXCL8, CYP1B1, CYP3A4, EGFR, ESR1, HEXA, HEXB, HMGCR, IFNB1, IFNG, IL4, IRF3, MAOA, MAOB, MAPK1, MAPT, MICAL1, MPG, NFE2L2, NFKBIA, NOS2, PDE5A, PTGS2, RELA, RORC, SOD1, STAT3, TERT, TLR4, TP53, TRPA1, TRPV1, TRPV4, TXNRD1, UGT1A1

Column: Supplementary_Data2.xlsx-Table_S7_Disgenet_Common-Unnamed_1
Genes (1091): ABCB6, ABCC4, ABCC9, ABI3BP, ACACA, ACE, ACKR3, ACP1, ACTA2, ACTB, ACTN1, ACTN4, ACVR1B, ACVR2B, ADA, ADAM17, ADAR, ADIPOQ, ADM, ADRA1A, ADRA2B, AFAP1, AGBL4, AGFG2, AGR2, AGRP, AGT, AGTR1, AGTR2, AHR, AHRR, AHSA1, AHSG, AIF1, AIMP2, AKAP13, AKR1B1, AKR1C1, AKR1C2, AKR1C3, AKT1, ALB, ALOX15, ALPI, ALPP, AMH, AMHR2, ANG, ANGPT1, ANGPT2, ANK1, ANKH, ANKRD1, ANO4, ANTXR2, ANXA1, ANXA2, APEX1, APOA2, APOE, AQP1, AQP2, AQP5, AQP9, AR, AREG, ARG1, ARHGAP28, ARID1A, ARID3B, ARNT, ARSD, ARTN, ARX, ASTN2, ATAD3A, ATG3, ATM, AXIN1, AXL, B2M, BAG6, BAX, BCAR1, BCAR3, BCL10, BCL2, BCL2L1, BCL2L11, BCL6, BDNF, BECN1, BEND5, BIRC2, BIRC3, BIRC5, BMP4, BMP7, BMPR1B, BMS1, BNC2, BRAF, BRCA1, BRCA2, BRD2, BRD8, BRS3, BSG, BTG1, BTK, C1R, C2, C3, C5, C9, CA2, CAB39L, CACNA1A, CACYBP, CADM1, CADM2, CALCA, CALD1, CALHM3, CAPN14, CAPN7, CARD11, CARM1, CASP3, CASR, CAT, CCDC170, CCDC22, CCDC80, CCL1, CCL11, CCL14, CCL16, CCL17, CCL19, CCL2, CCL21, CCL22, CCL25, CCL5, CCN1, CCN2, CCNB1, CCND1, CCNE1, CCNE2, CCR1, CCR2, CCR5, CCR7, CCR8, CCR9, CD14, CD163, CD19, CD200, CD200R1, CD226, CD274, CD36, CD40LG, CD44, CD47, CD48, CD55, CD68, CD74, CD79A, CD82, CD86, CDC42, CDC6, CDC73, CDH1, CDH15, CDH3, CDK1, CDK4, CDK6, CDKN1A, CDKN1B, CDKN2A, CDKN3, CDX1, CEBPA, CETP, CFD, CFI, CFL1, CFTR, CHD5, CHRM3, CHST3, CHUK, CIB1, CKS1B, CLCN3, CLDN1, CLDN11, CLDN3, CLDN4, CLDN5, CLDN7, CLOCK, CNIH3, CNR1, COL12A1, COL18A1, COL1A1, COMT, COPS2, CPB2, CPM, CRABP2, CREB1, CREB3L1, CRH, CRHR1, CRHR2, CRIPTO, CRISPLD2, CRK, CRMP1, CRP, CSE1L, CSF1, CSF1R, CSF2, CSF3, CSK, CTCF, CTH, CTHRC1, CTLA4, CTNNB1, CX3CL1, CX3CR1, CXCL1, CXCL10, CXCL12, CXCL13, CXCL14, CXCL16, CXCL5, CXCL8, CXCL9, CXCR1, CXCR2, CXCR3, CXCR4, CXCR6, CYB5A, CYP11A1, CYP17A1, CYP19A1, CYP1A1, CYP1A2, CYP1B1, CYP21A2, CYP26A1, CYP2B6, CYP2C19, CYP2R1, CYP3A4, CYP4F3, DAPK1, DAPK2, DCLRE1C, DCN, DCSTAMP, DCTN4, DCTN6, DDX5, DECR1, DEFB4A, DEFB4B, DENR, DEPP1, DHRS11, DICER1, DIO2, DKK1, DLL4, DLX3, DLX5, DNM1L, DNMT1, DNMT3A, DNMT3B, DNMT3L, DOCK11, DOK1, DPP4, DPP6, DPYSL2, DRD2, DUSP1, DUSP2, DUSP6, EBAG9, EDN1, EDNRA, EGF, EGFR, EGR1, EIF1, EIF3E, EIF4EBP1, ELAVL1, ELAVL2, EMX2, ENO1, ENPP1, ENPP3, ENTPD1, EPCAM, EPHA3, EPHB2, EPHB4, EPO, EPOR, ERBB2, ERCC1, ERCC2, ERCC6, ERRFI1, ERVW-1, ESR1, ESR2, ESRRB, ETS1, EXTL3, EZH2, EZR, F2, F2R, F2RL1, F3, FAM180A, FANCD2, FAS, FASLG, FBLN1, FBN1, FCGR3A, FCGR3B, FCRL3, FEN1, FGA, FGD6, FGF1, FGF2, FGF9, FGFR2, FJX1, FKBP4, FKBP5, FLT1, FMO2, FN1, FOS, FOXA2, FOXD3, FOXM1, FOXO1, FOXO3, FOXP1, FOXP2, FOXP3, FPR1, FPR2, FSCN1, FSHB, FSHR, FST, FZD7, GABPA, GALNT3, GALNT6, GALT, GATA2, GATA3, GATA6, GATM, GBA1, GC, GDF3, GDNF, GFM1, GH1, GHRH, GHRHR, GJA1, GJB2, GLI1, GLI3, GNRH1, GNRHR, GORASP1, GPBAR1, GPER1, GPNMB, GPR42, GPX3, GPX4, GRAP2, GRB2, GREB1, GREM1, GRIN2D, GSK3B, GSTK1, GSTM1, GSTM2, GSTP1, GSTT1, GTF2H1, H2AX, H3-4, H4C1, H4C11, H4C12, H4C13, H4C14, H4C15, H4C2, H4C3, H4C4, H4C5, H4C6, H4C8, H4C9, HAND2, HAS1, HBEGF, HCK, HDAC1, HDAC2, HDAC3, HDAC9, HERC5, HES5, HEY1, HGF, HIF1A, HK1, HLA-B, HLA-C, HLA-DPB1, HLA-DQB1, HLA-DRB1, HLA-G, HMGA1, HMGA2, HMGB1, HNF1B, HNF4A, HOXA10, HOXA11, HOXA13, HOXB4, HP, HPGD, HPGDS, HPRT1, HPSE, HS3ST3B1, HSD11B2, HSD17B1, HSD17B13, HSD17B2, HSD17B3, HSD17B7, HSD3B1, HSD3B2, HSH2D, HSPA14, HSPA4, HSPD1, HTRA1, HYAL2, IAPP, ICAM1, ID2, IDO1, IER3, IFI27, IFIT1, IFNA1, IFNA13, IFNG, IFNGR1, IGF1, IGF1R, IGFBP1, IGFBP3, IGFBP6, IGFBP7, IGSF8, IHH, IL10, IL11, IL12B, IL12RB1, IL13, IL15, IL16, IL17A, IL17D, IL18, IL18R1, IL1A, IL1B, IL1R1, IL1R2, IL1RAP, IL1RN, IL2, IL21, IL22, IL23A, IL27, IL2RA, IL2RB, IL32, IL33, IL34, IL37, IL4, IL6, IL7, IL7R, IL9, ILK, IMPA2, INHA, INHBA, INSR, INTU, IPO13, IRS2, ISG20, ITGA2, ITGA5, ITGAM, ITGAV, ITGB1, ITGB3, ITGB3BP, ITGB8, JAK1, JUN, KCNQ1, KCNQ2, KDR, KHDRBS1, KIF20A, KIFAP3, KIR2DL1, KIR2DL3, KIR2DL4, KIR2DS1, KIR2DS5, KIR3DL1, KIR3DL2, KISS1, KISS1R, KITLG, KLF10, KLF11, KLF13, KLF9, KLRC1, KLRC4-KLRK1, KLRK1, KNG1, KRAS, KRT20, L1CAM, LAMB1, LAMC2, LAMC3, LBR, LEFTY2, LEP, LEPR, LGALS1, LGALS3, LGALS4, LGALS9, LGR5, LHB, LHCGR, LIF, LILRB1, LILRB2, LIMK1, LINC02210-CRHR1, LIPC, LIPE, LIPG, LMLN, LMNB1, LMOD1, LOX, LOXL1, LOXL4, LPA, LPAR2, LPAR3, LRRK2, LTA, LTB4R, LTB4R2, LTF, LYN, MAGT1, MAK16, MANEA, MAOA, MAOB, MAP1LC3B, MAP2, MAP2K1, MAP2K7, MAP3K4, MAPK1, MAPK14, MAPK3, MAPK8, MAS1, MAT2A, MBL2, MDK, MDM2, MECP2, MED1, MED14, MED16, MED17, MED4, MEGF8, MEIS1, MET, MIA, MIF, MLH1, MME, MMP1, MMP12, MMP13, MMP14, MMP2, MMP24, MMP3, MMP7, MMP9, MNAT1, MPO, MRC1, MS4A1, MSH2, MSH6, MSI1, MSMB, MST1, MST1R, MSTN, MT-CO2, MTA1, MTA2, MTOR, MUC1, MUC16, MUC17, MUC2, MUC4, MYB, MYC, MYDGF, MYL9, MYLIP, NAA16, NAALADL2, NANOG, NAT2, NCAM1, NCOA1, NCOA6, NCOR1, NCR3, NDNF, NDRG1, NECTIN1, NECTIN3, NECTIN4, NEDD4L, NEFM, NFE2L2, NFKB1, NFKBIA, NGF, NGFR, NHS, NINJ1, NLRC5, NME1, NOD1, NOS1, NOS2, NOS3, NOTCH1, NOTCH4, NPTX2, NR0B2, NR1D2, NR1I2, NR2C1, NR2C2, NR2F2, NR2F6, NR3C1, NR3C2, NR4A1, NR5A1, NR5A2, NRAS, NRN1, NRP1, NT5E, NTF3, NTF4, NTRK2, NTRK3, NUDT6, NUP210, NUP62, OGG1, OLFM4, OPRM1, OR9Q1, OSR2, OXTR, P2RX3, P2RX5, P2RY6, PAEP, PAK1, PAK4, PAPPA, PARP1, PAX2, PAX8, PCNA, PDCD1, PDCD4, PDCD6, PDE1C, PDGFA, PDGFRA, PDGFRB, PDIA3, PDIK1L, PDLIM5, PEA15, PF4, PF4V1, PGF, PGR, PHB1, PHB2, PIK3CA, PIK3CB, PIK3CD, PIK3CG, PLA2G2A, PLAU, PLCB1, PLCB4, PLG, PLK1, PLXNC1, PLXND1, PNN, PNO1, POLD1, POLDIP2, POLE, PON1, POSTN, POU5F1, POU5F1B, PPARA, PPARG, PPARGC1A, PPIG, PPP1R2C, PPP2R1A, PPP5C, PPT1, PRELP, PRKCA, PRKCB, PRL, PRLR, PROK1, PROM1, PRRT2, PSEN1, PSMD10, PSMD2, PSMD9, PTBP1, PTEN, PTGER2, PTGER4, PTGES, PTGFR, PTGS2, PTN, PTPN22, PTPRC, PTPRD, PVR, QRSL1, RAF1, RARB, RARRES1, RARRES2, RASA1, RASGRP1, RASL11A, RASSF2, RB1, RBFOX1, RBM45, RBMS3, RBP1, RBPJ, RELA, REM1, REN, RETN, RFLNA, RGPD2, RGS4, RGS6, RHOC, RHOF, RHOG, RMDN1, RMDN2, RMDN3, RNASE3, RNF19A, RNF34, ROBO4, ROCK1, RORB, ROS1, RUNX1, RUNX3, RXFP1, RXRA, S100A1, S100A4, S100A6, S100B, S1PR1, S1PR2, SAG, SALL4, SARDH, SCGB3A1, SCN11A, SDC1, SDC4, SELE, SELENOP, SELL, SEMA3C, SEMA3E, SEMA6A, SERPINA1, SERPINB2, SERPINE1, SERPINF1, SERPING1, SERPINH1, SFRP1, SFRP2, SFXN1, SGPP2, SH2D1A, SH3BP4, SHC1, SIRPA, SIRT1, SKAP1, SKP2, SLC16A6, SLC1A1, SLC20A1, SLC22A23, SLC2A1, SLC2A3, SLC2A4, SLC33A1, SLC38A1, SLC40A1, SLC52A1, SLC6A4, SLC7A8, SLCO6A1, SLIT2, SLIT3, SLPI, SMAD2, SMAD3, SMAD4, SMARCA1, SMARCC1, SMOC2, SMPDL3A, SNAI1, SNAI2, SNCG, SOD1, SOD2, SOX15, SOX2, SOX9, SPARCL1, SPHKAP, SPP1, SQSTM1, SRA1, SRC, SRD5A1, SRD5A2, SRL, SRR, SRRM2, SRY, SST, SSTR1, SSTR4, ST6GALNAC1, STAR, STAT3, STAT4, STAT6, STC1, STC2, STIP1, STMN1, STN1, STS, STX5, SUCLG2, SULF2, SULT1A1, SULT1E1, SULT2A1, SYBU, SYNE1, SYNJ2, SYP, SYT1, TAC1, TACR1, TACSTD2, TAGLN, TBPL2, TBX21, TCF21, TCF3, TECR, TEK, TERF1, TERT, TET1, TET3, TFDP1, TFF3, TGFB1, TGFB1I1, TGFB2, TGFB3, TGFBI, TGFBR1, THBS1, THOC6, THRA, THY1, TICAM2, TIMP1, TIMP2, TIMP3, TIMP4, TLR2, TLR3, TLR4, TMED7, TMED7-TICAM2, TMOD3, TMPRSS13, TMT1A, TNC, TNF, TNFRSF11B, TNFRSF1A, TNFRSF1B, TNFRSF21, TNFRSF6B, TNFSF10, TNFSF13B, TNS1, TOB1, TP53, TPM3, TPT1, TREM2, TRERF1, TRH, TRO, TRPC6, TRPV1, TSHZ1, TSLP, TSPO, TTC39B, TWIST1, TXN, TXNIP, TYK2, TYROBP, UCHL1, UCN, UCN2, UCN3, UGT1A1, UGT2B28, ULBP2, ULBP3, USF2, USP10, USP17L2, UST, UTF1, UTRN, UTS2, VAV1, VCAM1, VCAN, VDR, VEGFA, VEGFC, VEZT, VIM, VIP, VPS11, VPS53, VTA1, VTN, VWF, WNK1, WNT3A, WNT4, WNT7A, WT1, XBP1, XRCC1, XRCC3, XRCC4, YAP1, YBX1, YWHAZ, ZEB1, ZFP36, ZFP42, ZHX2, ZNF217, ZNF366, ZNRD2, ZP3

Column: Supplementary_Data2.xlsx-Table_S7_Disgenet_Common-Unnamed_2
Genes (26): AR, BAX, BCL2L1, CASP3, CXCL8, CYP1B1, CYP3A4, EGFR, ESR1, IFNG, IL4, MAOA, MAOB, MAPK1, NFE2L2, NFKBIA, NOS2, PTGS2, RELA, SOD1, STAT3, TERT, TLR4, TP53, TRPV1, UGT1A1
